Paper: PMC10869748
Source: Rummagene, which extracts columns of genes from supplementary tables. Genes are given as human symbols even where the study used another organism, and not in the table's order.

Column: mmc4.xlsx-mutations_Pts_paper-Unnamed_6
Genes (21): BRIP1, PGR, CSF1R, TLL2, NCOR2, AFF1, RABEP1, TGFBR2, PBRM1, CCNB3, CIC, MERTK, SETD1A, TET1, SMG1, CAMTA1, LRRK2, PIK3C2G, TP53, MGAM, PDGFRB

Column: mmc6.xlsx-Q3_norm_counts_PanCK_TLS_IT_GR0-Supplementary_Table_S10_Normalized_counts_PanCK_TLS-IT_GR06_and_TLS-PT_PR07
Genes (790): ZC3H12A, CREB5, RUNX1, CD63, STAT1, EGR1, REL, EPCAM, RAF1, GADD45B, IL20RB, PIM1, CMTM4, H2AX, MET, TPI1, TAP1, CD9, AKAP1, NFKBIA, COX6B1, IRAK4, HLA-E, SMO, FUT8, KLF4, STK11, C1QBP, CD55, P4HA1, MMP9, PRKX, PPL, DNMT3A, NFKB2, PSAT1, ATF2, MELK, CACNG4, TWIST1, ITGB2, LAMC2, SF3A1, FUBP1, NBN, TGFBR2, EFNA5, XPA, SMC3, HLA-DMA, DUSP10, IDH2, NDUFB1, PRKACA, BBS1, SLC1A5, COL17A1, MRPL19, COX4I1, DIPK2B, ITGAV, PRKCD, IL1R2, IGF2R, THBS1, RAB7A, ILF3, SGK1, HPRT1, TBL1XR1, RGMB, HIF1A, NUMBL, PARP4, FZD6, SERPING1, EDN1, HLA-DOA, PKM, PLA2G4E, ATP5F1D, EIF2AK2, CT45A1, ABL1, PRDX5, GPX1, KRT10, U2AF1, SMAD5, COL1A1, NDUFA12, HMGA1, MUC4, TAP2, PRKAR1B, GBP1, COX6A1, ARG2, MFGE8, GTF3C1, ZEB2, RUNX3, SRSF2, BCL6, ACTR3B, PDZK1IP1, BMP7, PIK3R2, LAMP1, ARID2, SLC7A5, NT5E, CDH3, SMAD4, HHEX, COL27A1, MAVS, SLC25A1, PARP12, CUL1, MCM4, PLK1, SOST, SFRP1, MIF, CIC, ITPK1, PSMB9, SFRP2, COXFA4L2, JUP, NCOR2, S100A8, AKT3, PCNA, UBE2C, STAT3, WNT7B, PDK1, CCL2, KRT17, TECR, ITGA6, CXCL2, PVRIG, SOS1, INHBA, NDUFA1, PSMB10, RANBP2, DGLUCY, G6PD, PVR, NSD3, ITGB1, HDAC6, ERO1A, GNAS, CLEC5A, IFNAR2, IGLL1, STING1, SYT17, RAC2, NOTCH2, HLA-DRA, IER3, NDUFA3, EWSR1, AKR1C4, TYMS, SPRY2, MAPK3, IRAK1, HLA-DRB4, PTPN11, BMP6, TGFB3, NFE2L2, TP53, DOCK9, SPRED1, EYA1, ARNT, JAG1, CXCL8, SOD1, COL1A2, NDUFS8, RBL2, FZD1, CEACAM1, CDC25B, CENPF, NDUFA11, CEP55, CD40, POLB, CREB3L1, CTSL, COL5A1, HMGB1, MCM2, FANCA, EP300, LAMB3, CXCL1, HLA-DRB3, CXCL3, SAA1, RPS6, HLA-DQB1, ATP2A2, DAB2, NDUFA6, HLA-C, TPR, STAT6, CCNB1, FOXC1, NASP, LGALS9, MSH6, AREG, MAPK1, ENDOG, ERCC3, NDUFA7, TRAF7, RAC1, IFITM1, HACD2, MCM5, CNOT2, UBE2T, IFIH1, MAPK10, C1R, ID1, TAPBP, RPL7A, CTNNB1, LTBP1, JUN, AURKB, ULBP2, HDAC11, BIRC3, MX1, JUNB, DEFB1, RASA4, PLAT, CFD, KRT19, CEBPB, IRF9, DKK1, ELOB, DUSP2, E2F4, ANLN, CD81, ATG5, TYK2, DUSP5, NEFL, DLL1, COL6A3, ECSIT, MAP2K1, WNT10A, KRT18, PSMB2, IL32, FANCE, H3C10, SPINK5, ASXL1, PTCH1, ARID1A, KMT2C, KEAP1, SETD2, ALCAM, GUSB, PPP3CB, UQCR10, APOL6, CPSF7, IL1RN, NF1, IGF1R, CACNA2D1, DNAJC14, DUOX1, MDM2, NECTIN1, ACTA2, IL1R1, HDAC1, TGFBR1, PRKDC, PYCR2, IL7R, PIK3CA, REPS1, CDC20, IKBKB, BCL2L1, MNAT1, VCAN, TOP2A, MCL1, NSD2, UBB, SLC2A1, IFIT3, ISG15, SERPINB5, IL12RB1, CALML5, CLEC7A, KRT1, SOCS2, RPL23, DSC3, ARID1B, TXN2, PIAS4, ANGPTL4, CD47, JAK1, DUSP4, TUBB, TNFRSF12A, RHOB, CDKN2A, SERINC1, S100A7, CEACAM6, IFNGR2, EHHADH, POLR1G, IL33, PTEN, FN1, HLA-A, ETV4, FZD7, BAGE, MAPKAPK2, HSPA1A, AMH, FST, TNFRSF25, BRD4, RFC4, DDIT4, KMT2D, PSMC4, CD74, TWF1, PMAIP1, COL5A2, BIRC5, TNFSF10, LAMA3, PUM1, KRT5, TYMP, STC1, GPI, PPBP, WIPF1, C1QB, CALML3, NOTCH1, LTBR, TNFAIP3, PGM2, BRD3, TBC1D10B, SFXN1, MAP3K7, MXI1, RELB, RIMKLB, RPS27A, PDPN, SNAI2, LCN2, IL13RA1, PYCR1, SERINC5, UQCR11, TRAF3, ITGA5, LEF1, MERTK, COL3A1, LYZ, IFI16, IGFBP3, PNMA1, CCND3, PRAME, DUSP1, NRP1, HLA-F, UBA7, SKP2, OAS1, CD164, ETS2, GLI3, NDUFB10, POLR2D, AKT1, PDGFC, CDKN1A, OAS3, CKLF, SERPINB2, PROM1, TGFB1, WNT2B, SMC1A, MAP2K4, TFDP1, CCL18, MAPK8, HRAS, NDUFA2, ALDOA, CD58, DNMT1, MAGEA12, NR3C1, MAGEA4, SETBP1, TXNIP, LTF, ACTB, HDAC3, MIB1, HDAC2, PKMYT1, CD44, CREBBP, CXCL6, SLC39A6, CDKN1B, TFE3, H3C8, PFKFB3, MDM4, IRF3, SMAD3, BNIP3L, IDH1, FGF19, SMARCB1, ICAM1, KRT7, CD59, GOT2, RPS6KA6, MYC, SOCS3, PPP3R1, GLI1, HLA-B, CDK4, SOX2, FOXM1, PRC1, PARP9, NDUFS7, PDGFA, PEBP1, ITGB6, CDK1, TIAM1, PPP2CB, H3-5, NRAS, HSD17B8, DDIT3, MMP1, PGF, FLNB, JADE1, PRR5, PPP2R1A, ADGRE5, POLR2H, MYBL2, FADD, CXCR4, CDK6, ETV1, ASNS, GLS, HLA-DPA1, IFNAR1, PCK2, IDO1, MECOM, CFB, CXADR, RAD21, NR4A1, CD46, CXCL5, BAD, NLRC5, POLR2A, CD24, SREBF1, SLC16A1, PRKCA, ALDOC, MRM2, ASL, MAD2L2, RHOA, BRCA1, APP, BAP1, ADM, BLVRA, OAZ1, HSPB1, WEE1, TACSTD2, PKP3, IFI6, CCND2, TCF3, STAG2, SPP1, CX3CL1, TRAF6, IRF7, CBLC, ATP5ME, SDHA, BMI1, RBX1, CMTM6, BCL2, IFI27, NDUFB7, PRKACB, NGFR, BNIP3, MBNL3, EPM2AIP1, LGALS3, HK1, MLF1, HES1, FGF11, E2F1, DAXX, TOLLIP, NOTCH3, NDUFA13, NRDE2, HDAC5, SOD2, SBNO2, API5, MAF, SIX1, RAC3, PRDM1, ANXA1, PHGDH, RAD51C, OAT, TPM4, ITGA3, CD99, PTGS2, MCM7, SLAMF7, NPM1, INHBB, SERPINA1, NF2, NOS2, PSMB5, CAPN2, C3, CD68, TICAM1, ERBB2, EPHA2, FOXA1, LRP6, ITGA2, IL4R, ITGB8, KRT14, DTX3L, NUP107, FOS, NUPR1, FGFR2, NFATC3, ACVR1B, STAT2, ENO1, EIF4EBP1, CTSH, LRP1, PSMB8, SOX9, OASL, MAPK14, MIA, MBNL1, TNFRSF10B, CXCL14, FH, ACVR2A, GNA11, SFN, PSMD7, WNT5A, AXIN1, SMAD2, DDB2, VEGFA, CLU, CRABP2, LOXL2, TLR2, EFNA3, OPN3, NCOR1, MSH2, NDUFB8, ATOX1, PLD1, SERINC3, P4HA2, PSEN1, ABCF1, YTHDF2, FLNA, EGR2, ITGAX, RELA, MMP11, RORA, TNFRSF1A, MAP3K5, MASP2, CD274, VEGFB, MLPH, S100A9, GPC4, HSP90B1, GRB2, NFKBIZ, IFITM2, MUC1, KRAS, NTRK2, SIRPA, LAMA5, AKT2, FGFR3, HSPA6, GDF15, UBC, XCR1, ORC6, DSP, BCAT1, GPX4, NDUFB11, IKBKG, TPM1, PSMB7, ITCH, PHF6, SERINC2, IFNGR1, RYBP, CCND1, SF3B1, DTX3, LYN, CD14, SRP54, ANP32B, GSK3B, IL6, SOCS1, C1S, PDGFRB, ARG1, LCP1, CARD11, TSPAN7, IRAK3, TMEM45B, RRM2, CDH1, NDUFB4, PLAU, HK2, PRKAR2A, STMN1, UQCRQ, PBRM1, CDH11, COX5B, GADD45A, ID2, GBP4, DUSP6, DST, FEN1, TNC, TBP, LFNG, PLAUR, SP1, JAG2, ATRX, GNG12, BRD7, NECTIN2, HEY1, LDHB, C1QA, ITGB4, EFNA1, SOS2, KIT, CD276, TCF7L1, LAMA1, COL4A5, NSD1, SMAP1, FGFR1, BRD2, MED12, TFRC, THBD, IL20RA, FCGRT, PALMD, LY6E, SHC1, FSTL3, ROCK1, EZH2, H3-3A, MAP2K2, CEBPA, ATF3, H3C2, MPPED1, RPTOR, IFI35, PLOD2, BAX, FYN, HSPA2, SERPINH1, CREB1, POU2AF1, EGFR, SMARCA4, CCL15, OAS2, HCK, CTSS, MST1R, PSPH, B2M, PPP2R3A
